Source: Rummagene, which extracts columns of genes from supplementary tables. Genes are given as human symbols even where the study used another organism, and not in the table's order.

Genes (7): GCH1 CYP2D6 BTBD9 ALDH2 SPR XBP1 SLC22A1
Column: NIHMS2084264-supplement-MMC1.pdf-2-ATP7A

Paper: PMC12255530
